Gene lists read by software from the paper's tables and supplementary files (Rummagene). Names were converted to human gene symbols, whatever the organism studied; row order is not kept.

Genes (6): SSRP1 MAF SQSTM1 DDIT4 PDK4 ENAH
Column: ijbsv05p0331.nxml--Gene_symbol
Caption: probe sets on the Affymetrics GeneChip® Porcine Genome Array. A fragment of the porcine S**1**  Primer sequences for the genes analyzed with RT - Real time PCRSQSTM1SSRP1ENAHPDK4MAFDDIT418S rRNA

Paper: PMC2677734
